Paper: PMC9767913
Gene lists read by software from the paper's tables and supplementary files (Rummagene). Names were converted to human gene symbols, whatever the organism studied; row order is not kept.

Column: 42003_2022_4361_MOESM4_ESM.xlsx-Figure_1-Unnamed_35
Caption: All numerical source data used for generating the main figures are uploaded Supplementary Data **2**  Supplementary Data 2
Genes (93): ROCK2, TSC22D1, GDF7, TGFBR3, ACVR1B, BMPER, IL17F, BMPR2, GDF3, ZFYVE9, GDF11, CDH1, BMP3, BMP4, SMURF2, NODAL, MAPK1, MAPK3, SP1, ACVR2B, SMAD3, HIPK2, ACVR1C, LEFTY2, SMAD4, CHRD, SKP1, LEFTY1, LTBP1, ACVR1, RBL1, INHBA, TGFBR1, SMURF1, INHBE, GDF15, TGFBRAP1, SMAD9, AMHR2, DCN, SMAD2, TAB1, RHOA, AMH, TGFB2, E2F4, INHA, LTBP2, CUL1, ROCK1, TGFB1, FNTA, BMP2, GDF9, SMAD1, BMP6, RBX1, BMP5, MSTN, NOG, IL6, FST, FMOD, EP300, TFDP1, BMPR1B, ACVR2A, BMP10, STUB1, SMAD6, INHBC, CREBBP, LTBP3, IFNG, BMP7, SMAD7, PPP2CB, SMAD5, MAP3K7, TNF, GDF10, TGFA, GDF5, GDF2, BMP15, LTBP4, RBL2, E2F5, TGFBR2, PPP2CA, GAPDH, INHBB, TGFB3

Column: 42003_2022_4361_MOESM4_ESM.xlsx-Figure_1-Unnamed_59
Caption: All numerical source data used for generating the main figures are uploaded Supplementary Data **2**  Supplementary Data 2
Genes (85): TIMP2, SELL, MMP11, COL14A1, TNC, COL1A1, TGFBI, SELP, COL6A2, MMP9, MMP13, CTNND2, VCAN, MMP3, COL16A1, GAPDH, ITGAM, TIMP1, MMP15, LAMB3, ITGB1, SPG7, THBS3, SPP1, MMP14, MMP10, ITGA4, ITGA6, CCN2, VCAM1, NCAM1, ITGA1, THBS2, ECM1, ITGA7, FN1, SGCE, ITGA3, ITGA5, ANOS1, LAMA3, LAMC1, PECAM1, MMP2, VTN, CTNNA1, COL7A1, COL11A1, ITGA8, ITGA2, THBS1, ICAM1, ITGB2, COL15A1, COL5A1, CTNNB1, MMP1, COL8A1, CTNND1, COL6A1, HAS1, LAMA2, MMP7, CDH1, CLEC3B, MMP16, ITGAL, MMP12, SELE, MMP8, ITGB4, LAMB1, ADAMTS13, COL4A2, LAMA1, ITGAV, CNTN1, CD44, COL12A1, TIMP3, ADAMTS1, ITGB3, ITGB5, SPARC, ADAMTS8

Column: 42003_2022_4361_MOESM1_ESM.pdf-3-Gene
Caption: protein levels were not investigated due to lack of working antibodies in mouse (Fig. **S1a-b**)  Supplementary Information
Genes (19): MCM2, ADAMTSL3, COL3A1, LTBP1, TGFB1, LOX, PCNA, CCN2, FN1, RPL32, ACTA2, COL1A1, FBN1, RPL4, COL1A2, SPP1, POSTN, FBN2, ELN

Column: 42003_2022_4361_MOESM3_ESM.xlsx-IPA_Upstream_regulators-Upstream_Regulator
Caption: L3-KO hearts were dilated (Fig. 2). A total of 233 differentially expressed genes (DEGs), **1**  Supplementary Data 1
Genes (626): HDGF, IDH1, SPDEF, FBXW7, REN, ADCY6, PAX3, MKNK1, IL10RA, APOB, RETNLB, CAST, DSC2, LRP1B, PTGES, RHOA, VGLL4, LSP1, AKT2, ANGPT2, PRKCZ, PTGFR, LRP8, PRKCA, DNM1L, S100A1, GOPC, AHR, PPARG, NR2F2, FGFR2, HDAC5, NFAT5, MYOG, MOV10L1, KLF4, GAS7, RAF1, LEP, HDAC4, CRIPTO, MYD88, CCL2, MRTFB, ZFPM2, ROR1, CANX, DECR1, CHKA, VEGFA, LHCGR, CTNNB1, TTN, STAT5B, DSP, GDF15, STK38L, HMGA1, MRPL14, INPP1, ZBED6, ESRRA, NRG1, PTGR2, LLGL2, CTF1, C1QBP, FFAR3, PFKFB1, GTF2IRD1, PCYT1A, ELAVL3, PDCD6IP, CLDN2, TEAD3, BMP10, ADH1C, RLN1, SLC4A5, CHCHD4, PLAA, ZC3H10, IKBKB, INSR, FNIP1, CCL20, NR4A1, TRIM54, WT1, MFGE8, EPC1, HRAS, ERG, NDUFAF3, EGF, STEAP3, TLR4, PDLIM2, MTA3, PJA1, ZNF335, DKK1, MYL2, SETD2, MYCN, GNAQ, APOA2, CYP11B2, ABCB4, STARD3, DNAJA2, MCF2, ZNF260, WNT11, THBS1, AFAP1, PTPN11, PDCD5, GLS, SNAPC1, AGO2, TBXT, DIO2, MAP3K3, NPR1, SIPA1, FLCN, SLC27A1, DMPK, WDR5, SLC18A3, TXNIP, KISS1, CYRIB, ERN1, AMOTL1, STX12, GLUD1, SRPK3, PPARGC1A, USF1, FZD8, APOE, LONP1, MAPT, CTSS, TP53, RAB9A, NRL, CEBPA, SOAT2, TET2, MAP3K7, SSRP1, RET, DNM1, MAPK11, ATP2A1, SMYD1, VHL, RAD51C, HCAR1, ALDH1A2, ALKBH1, MYC, TTC7A, ADAM10, PNKP, SRF, STS, GRM2, PPP1R13L, JPH2, TREM2, TENM1, DNMT3A, KRAS, WNT3, ATF4, STARD5, JUNB, ADORA2A, PARP2, IRX4, CACNB3, CASQ2, SELENOT, MAP2K7, TLR2, NFATC4, TFE3, STAT1, SNTB1, SNAPC3, STAT4, CORIN, IRS1, PTH1R, VGLL3, PRLR, ZNF202, BRD8, KLF6, LRPPRC, MYBPC3, LAMB1, CPT1B, PLIN5, CDC42, IL18, NSUN6, GDF2, VPS36, PPP3R1, PLAUR, DTNBP1, RHO, FNDC5, LPL, ELOC, NBN, PIK3CA, RYR1, ISLR, APP, RXRA, FOS, GSK3A, HAT1, RRAD, PTK2, PREB, METTL1, DCN, MED30, SMARCB1, CTSD, CCL3, BRD2, RXRB, NOX4, ZUP1, ESRRG, MECP2, FMR1, PRKAA2, IFT57, LIPE, MAPK1, AGXT, ITGA7, SERPINA3, GATA6, NCOA1, LIPG, ACAT1, SNAI1, TGFB1I1, PSAP, MAPK14, PRKAA1, MYOC, TEAD1, STAT5A, IGF1R, LIF, TLN2, STXBP4, NOS2, RILP, WWOX, RAB4A, CACNB2, CR1L, NFE2L2, PAPOLA, FOXO1, SUCO, IGF1, SCN10A, ARHGEF11, CPT1C, VTN, MAP2K3, MED1, NSUN3, CALR, RAC1, MAP2K6, COL4A3, NOX5, NR4A3, COX10, TET3, SNAPC2, NBR1, DACH1, MTA1, HAND2, CYP46A1, PRL, KMT2D, HSD17B10, ARRB1, EHD1, IFI16, HSPE1, SNAI2, FHOD1, MYT1L, RBP4, TET1, AKAP11, HAP1, SMARCA2, OLFM2, CLPP, IL4, CCN3, LEPR, UBE2K, KDM5A, CHAF1A, YAP1, INS, TTC39B, AGT, AKT1, PSEN1, CAMK4, CMA1, DISC1, TLE3, LPIN1, ACTC1, SLC3A2, GDF11, RCAN1, CMYA5, AKAP13, TRIM37, ADORA1, THRB, SOD1, SP3, CXCL3, ACAT2, CUL3, SIRT3, AGTR2, FGF2, CD44, MEF2D, MYZAP, TCF3, P2RY6, SOX17, CCN5, IFNGR1, MKRN1, CTSA, TBX5, PTCD1, ANK2, SRFBP1, YY2, BMP2, FBXO46, CREM, MRPL12, CAV1, DMD, CXCL8, THRA, SUMO1, PCDH17, BRF2, ZC3H12A, HTT, FABP5, AKAP5, TGFB1, UCP2, PER3, IHH, KLF9, ETV5, ARNT2, MAP2K4, MB, ELMO1, FABP4, LRRC8C, CYRIA, ITGA2, MCU, RBFOX1, PPARGC1B, RGS19, HIF1A, PSMB11, MAX, ASH2L, NF1, SNAPC4, DNAJB1, HDAC9, IPMK, CAMK2D, NR3C2, ALDH1A1, STAT3, CCNC, PLG, ADCY1, SLC6A12, DCX, DLG3, MEF2C, SOX6, COLQ, TCF12, UBE2D2, PRMT8, BRD4, CCN1, FKBP5, OXT, TEAD2, TARBP2, BSCL2, ACSL1, NFIX, KIF3B, ADIPOR1, MTA2, SURF1, MEF2A, MTOR, SIM1, ITGB1, CYP8B1, PTGS2, RASSF1, PTH, TEAD4, EDN1, RXRG, TNF, ABCC8, GLIS2, RGS2, CAMTA1, TNNC1, TBX3, SLC48A1, RRM1, RBM20, SREBF1, LETM1, IL17A, CDKN2A, SMARCD3, FGF10, SMARCA4, ENTPD5, POU2F1, DNMT3B, MDC1, HDAC1, SCX, DDR2, CABIN1, NME3, REST, JUN, TRPC6, FAS, AMOTL2, APLN, ZFHX3, NUP155, BDNF, IKBKG, ESR2, ADAMTS5, RETSAT, AKT3, SFRP4, RB1, F2, FOXO3, SERPINH1, AR, GSK3B, TCF25, DAP3, CFB, FKBP10, CHMP3, USF2, TNFRSF11B, TGFB2, RCE1, IGFBP5, SOCS3, COLGALT1, SOX7, DICER1, ZNF224, ADAM17, LSS, SLITRK5, ACOX1, STAT6, LTK, HOXA4, HSPA5, HEY2, MRTFA, LMCD1, ERBB2, MARCKSL1, TNNT2, SLC31A1, CRYAB, CDH17, SMTNL1, KCNJ11, LMNA, FTO, B2M, SOX3, SMAD3, HSD11B2, VCAN, SAV1, KITLG, TRAM2, NKX2-5, BECN1, GATA5, ADAM9, CXCL12, HMOX1, ANKRD1, BAIAP2, ADRB1, PTEN, RGL2, MALSU1, AMOT, HEYL, BRINP1, ZNF536, ABRA, PRKCB, GRK2, P2RY12, PLN, TWNK, ITGA11, TFAM, MYOCD, CD36, SPTLC2, SRSF2, PALLD, CACNA1D, FOXO4, SPRR3, ERBB3, PKM, MYOZ2, C10orf71, SIRT6, YARS2, TLN1, CCN2, GATA4, PPP3CA, MYOD1, SUCNR1, YY1, AGER, SGK1, HTR2B, IGFBP2, NFKBIA, CAMTA2, SNCG, STK40, HK2, APLNR, CASZ1, TGFB3, HEY1, FOXA1, ELF5, NOTCH1, VEGFB, SOX2, ROCK1, HOXD3, SP1, UPF2, ANGPT1, HAND1, EDF1, TRPV5, WNT5A, SKIL, RGS4, PKD1, ATM, EP300, TBP, FKBP1B, CCR2, SOST, ENDOG, CST5, SP4, VPS18, MSTN, SOX12
